Paper: PMC9980535
Gene lists read by software from the paper's tables and supplementary files (Rummagene). Names were converted to human gene symbols, whatever the organism studied; row order is not kept.

Column: KVIR_A_2180228_SM6068.docx-1-Fab_clone
Caption: Supplemental Material  Click here for additional data file
Genes (10): ARHGEF15, BAG6, C2, C3, C7, C9, DIO2, F12, F8, PRB3
